Paper: PMC2656233
Source: Rummagene, which extracts columns of genes from supplementary tables. Genes are given as human symbols even where the study used another organism, and not in the table's order.

Column: ar2548.nxml--Sample
Caption: methods of detecting anti-Rib-P antibodies were used, this reference serum showed strong reactivity (Table **5**)  Centers for Disease Control and Prevention reference standards tested for anti-Rib-P antibodiesCDC1CDC2CDC3CDC4CDC5CDC6CDC7CDC8CDC9CDC10CDC11CDC12
Genes (6): CDC5L CDC6 CDC7 DTYMK FBXW7 SEPTIN7
